Paper: PMC12892434
Gene lists read by software from the paper's tables and supplementary files (Rummagene). Names were converted to human gene symbols, whatever the organism studied; row order is not kept.

Column: 12876_2025_4592_MOESM2_ESM.docx-0-Monogenic_Defect
Genes (17): COL7A1, CTLA4, CYBB, DUOX2, HPS1, IL10RA, IL10RB, ITCH, MEFV, MVK, NPC1, RIPK1, STAT1, TGFBR2, TRIM22, WAS, XIAP

Column: 12876_2025_4592_MOESM4_ESM.xlsx-Sheet1-Gene
Genes (16): COL7A1, DKC1, DUOX2, HPS1, IL10RA, IL10RB, MEFV, NPC1, RIPK1, SKIC2, SRP54, TGFBR2, TRIM22, TTC7A, WAS, XIAP

Column: 12876_2025_4592_MOESM5_ESM.docx-0-Gene
Genes (11): CTLA4, CYBB, DUOX2, IL10RA, MASP2, MVK, NCF2, PLCG2, RIPK1, STAT1, TGFBR2

Column: 12876_2025_4592_MOESM5_ESM.docx-2-Gene
Genes (19): COL7A1, CTLA4, DKC1, DUOX2, HPS1, IL10RA, MASP2, MEFV, MVK, NPC1, RIPK1, SKIC2, SRP54, STAT1, TGFBR2, TRIM22, TTC7A, WAS, XIAP
